Paper: PMC9160255
Source: Rummagene, which extracts columns of genes from supplementary tables. Genes are given as human symbols even where the study used another organism, and not in the table's order.

Column: 41467_2022_30710_MOESM7_ESM.xls-Full_Data_Set-Supplemental_Figu-Unnamed_21
Caption: WB analyses and normalized data are provided in the Supplementary Methods and Supplemental Data **4**  Supplementary Data 4
Genes (18): ACACA, AKT1, ANXA1, BCL2, CASP7, CDH1, CHEK2, COL6A1, CTNNB1, ERBB3, IGFBP2, MSH6, PRKAA1, SRC, STAT3, SYK, TP53BP1, TSC2

Column: 41467_2022_30710_MOESM5_ESM.xlsx-AR-targeted_enhancer_peaks_anno-ENSEMBL
Caption: that AR establishes a pro-tumorigenic transcriptome by reprogramming the active enhancer landscape (assessed by H3K**2**)  Supplementary Data 2
Genes (262): ACSL3, ADARB1, ADCY8, ADO, ADRB1, AGR2, ANKRD33B, ANO7, ANXA13, ANXA3, ARHGAP35, ARRB2, ARTN, ATOH1, ATP11A, ATP9A, AXIN2, BACH2, BCL9, BEND5, BRSK2, C16orf82, C1orf21, C2orf15, C9orf72, CACNA2D2, CALM1, CAMK2A, CAMSAP1, CCDC112, CCDC74A, CCL25, CD9, CDADC1, CDK6, CELSR2, CGA, CGNL1, CLUL1, CLXN, CNPY1, CNTNAP5, COL23A1, CPA5, CSMD2, CSMD3, CSNK1D, CTCFL, CTNNA1, CTNNB1, CUX1, CYP11A1, CYP4B1, DACT1, DACT2, DAPK3, DCP2, DEGS2, DIRAS3, DMBX1, DNAH5, DOK7, DPP6, DUSP8, ECHDC3, EFHD2, EFR3B, EGLN3, EHD2, ELAVL1, ENC1, ENPP5, ENTREP2, EOMES, EPHA1, EPHA4, EPM2AIP1, ESYT2, F3, FAM169A, FAM170A, FGF1, FHIT, FRZB, FZD5, FZD7, GABRP, GAL, GALNT18, GALNT4, GATA6, GCNT4, GJB2, GPRIN3, GRHL1, GRHL3, GRK5, GRM2, HGFAC, HINT3, HLX, HOMER1, HSF2BP, HTR1E, ICA1L, ICOSLG, ID2, IFT70A, IL22RA1, INMT, INSIG2, INSM1, IPCEF1, IRAK1BP1, IRX4, ISL1, ISM2, ISX, ITGA1, ITGAM, ITIH5, IYD, KCNA4, KCNK9, KCNQ4, KCTD1, KCTD12, KDM6B, KDR, KIF26B, KLHL25, KLK7, KNG1, KRT10, KRT17, LCK, LHCGR, LHX5, LMO7, LONRF2, LPP, LRIG1, LRRTM2, LRRTM3, LYZL4, MAGEF1, MAML3, MAP10, MDGA1, MEDAG, MEIS1, MICU2, MLLT10, MVB12B, MYCL, MYH10, MYO5C, NAB1, NCOA2, NDN, NFAM1, NFIA, NFIB, NHSL3, NKAIN3, NPFFR1, NR2F2, NREP, NRXN1, NTF3, ODC1, PARD3B, PARP12, PAX6, PBX1, PDE6A, PDGFA, PEBP1, PIAS1, PICK1, PLEKHA7, PLEKHG1, PLEKHG4B, PLK5, PPP4R2, PRDM15, PRICKLE2, PRKD1, PROC, PRR5L, PRUNE2, PTEN, PTGER4, PTPRU, PYROXD2, RASD2, RASEF, RBFOX1, RFX2, RGS12, RNF43, RYBP, SAMD13, SDC3, SDR16C5, SEMA3C, SERINC5, SERPINB9, SETBP1, SETMAR, SEZ6L, SFMBT2, SIPA1L2, SLC29A4, SLC45A4, SMARCA2, SMOC2, SOBP, SORBS1, SPATA13, SPMIP3, SPON1, SRD5A3, SSH1, STON1-GTF2A1L, SYNDIG1, SYNJ2, TC2N, TCP11L2, TFAP2C, TGM7, TLE3, TM4SF4, TMEM114, TMEM161B, TMEM163, TMEM63C, TMPRSS7, TRIB1, TRIM2, TRIM71, TRPM1, TSPYL5, TTC23L, TTC39B, TTR, UBL3, USP6NL, USP9Y, UTRN, UXS1, VSTM2L, WDR41, WT1, YBX3, ZNF385B, ZNF443, ZNF444, ZNF644, ZNF703, ZNF704, ZNF787

Column: 41467_2022_30710_MOESM5_ESM.xlsx-AR-targeted_enhancer_peaks_anno-SYMBOL
Caption: that AR establishes a pro-tumorigenic transcriptome by reprogramming the active enhancer landscape (assessed by H3K**2**)  Supplementary Data 2
Genes (261): ACSL3, ADARB1, ADCY8, ADO, ADRB1, AGR2, ANKRD33B, ANO7, ANXA13, ANXA3, ARHGAP35, ARRB2, ARTN, ATOH1, ATP11A, ATP9A, AXIN2, BACH2, BCL9, BEND5, BRSK2, C16orf82, C1orf21, C2orf15, C9orf72, CACNA2D2, CALM1, CAMK2A, CAMSAP1, CCDC112, CCDC74A, CCL25, CD9, CDADC1, CDK6, CELSR2, CGA, CGNL1, CLUL1, CLXN, CNPY1, CNTNAP5, COL23A1, CPA5, CSMD2, CSMD3, CSNK1D, CTCFL, CTNNA1, CTNNB1, CUX1, CYP11A1, CYP4B1, DACT1, DACT2, DAPK3, DCP2, DEGS2, DIRAS3, DMBX1, DNAH5, DOK7, DPP6, DUSP8, ECHDC3, EFHD2, EFR3B, EGLN3, EHD2, ELAVL1, ENC1, ENPP5, ENTREP2, EOMES, EPHA1, EPHA4, EPM2AIP1, ESYT2, F3, FAM169A, FAM170A, FGF1, FHIT, FRZB, FZD5, FZD7, GABRP, GAL, GALNT18, GALNT4, GATA6, GCNT4, GJB2, GPRIN3, GRHL1, GRHL3, GRK5, GRM2, HGFAC, HINT3, HLX, HOMER1, HSF2BP, HTR1E, ICA1L, ICOSLG, ID2, IFT70A, IL22RA1, INMT, INSIG2, INSM1, IPCEF1, IRAK1BP1, IRX4, ISL1, ISM2, ISX, ITGA1, ITGAM, ITIH5, IYD, KCNA4, KCNK9, KCNQ4, KCTD1, KCTD12, KDM6B, KDR, KIF26B, KLHL25, KLK7, KNG1, KRT10, KRT17, LCK, LHCGR, LHX5, LMO7, LONRF2, LPP, LRIG1, LRRTM2, LRRTM3, LYZL4, MAGEF1, MAML3, MAP10, MDGA1, MEDAG, MEIS1, MICU2, MLLT10, MVB12B, MYCL, MYH10, MYO5C, NAB1, NCOA2, NDN, NFAM1, NFIA, NFIB, NHSL3, NKAIN3, NPFFR1, NR2F2, NREP, NRXN1, NTF3, ODC1, PARD3B, PARP12, PAX6, PBX1, PDE6A, PDGFA, PEBP1, PIAS1, PICK1, PLEKHA7, PLEKHG1, PLEKHG4B, PLK5, PPP4R2, PRDM15, PRICKLE2, PRKD1, PROC, PRR5L, PRUNE2, PTEN, PTGER4, PTPRU, PYROXD2, RASD2, RASEF, RBFOX1, RFX2, RGS12, RNF43, RYBP, SAMD13, SDC3, SDR16C5, SEMA3C, SERINC5, SERPINB9, SETBP1, SETMAR, SEZ6L, SFMBT2, SIPA1L2, SLC29A4, SLC45A4, SMARCA2, SMOC2, SOBP, SORBS1, SPATA13, SPMIP3, SPON1, SRD5A3, SSH1, STON1-GTF2A1L, SYNDIG1, SYNJ2, TC2N, TCP11L2, TFAP2C, TGM7, TLE3, TM4SF4, TMEM114, TMEM161B, TMEM163, TMEM63C, TMPRSS7, TRIB1, TRIM2, TRIM71, TRPM1, TSPYL5, TTC23L, TTC39B, TTR, UBL3, USP6NL, UTRN, UXS1, VSTM2L, WDR41, WT1, YBX3, ZNF385B, ZNF443, ZNF444, ZNF644, ZNF703, ZNF704, ZNF787

Column: 41467_2022_30710_MOESM5_ESM.xlsx-AR-targeted_enhancer_peaks_anno-GeneExpression_symbol
Caption: that AR establishes a pro-tumorigenic transcriptome by reprogramming the active enhancer landscape (assessed by H3K**2**)  Supplementary Data 2
Genes (260): ACSL3, ADARB1, ADCY8, ADO, ADRB1, AGR2, ANKRD33B, ANO7, ANXA13, ANXA3, ARHGAP35, ARRB2, ARTN, ATOH1, ATP11A, ATP9A, AXIN2, BACH2, BCL9, BEND5, BRSK2, C16orf82, C1orf21, C9orf72, CACNA2D2, CALM1, CAMK2A, CAMSAP1, CCDC112, CCDC74A, CCL25, CD9, CDADC1, CDK6, CELSR2, CGA, CGNL1, CLUL1, CLXN, CNPY1, CNTNAP5, COL23A1, CPA5, CSMD2, CSMD3, CSNK1D, CTCFL, CTNNA1, CTNNB1, CUX1, CYP11A1, CYP4B1, DACT1, DACT2, DAPK3, DCP2, DEGS2, DIRAS3, DMBX1, DNAH5, DOK7, DPP6, DUSP8, ECHDC3, EFHD2, EFR3B, EGLN3, EHD2, ELAVL1, ENC1, ENPP5, ENTREP2, EOMES, EPHA1, EPHA4, EPM2AIP1, ESYT2, F3, FAM169A, FAM170A, FGF1, FHIT, FRZB, FZD5, FZD7, GABRP, GAL, GALNT18, GALNT4, GATA6, GCNT4, GJB2, GPRIN3, GRHL1, GRHL3, GRK5, GRM2, HGFAC, HINT3, HLX, HOMER1, HSF2BP, HTR1E, ICA1L, ICOSLG, ID2, IFT70A, IL22RA1, INMT, INSIG2, INSM1, IPCEF1, IRAK1BP1, IRX4, ISL1, ISM2, ISX, ITGA1, ITGAM, ITIH5, IYD, KCNA4, KCNK9, KCNQ4, KCTD1, KCTD12, KDM6B, KDR, KIF26B, KLHL25, KLK7, KNG1, KRT10, KRT17, LCK, LHCGR, LHX5, LMO7, LONRF2, LPP, LRIG1, LRRTM2, LRRTM3, LYZL4, MAGEF1, MAML3, MAP10, MDGA1, MEDAG, MEIS1, MICU2, MLLT10, MVB12B, MYCL, MYH10, MYO5C, NAB1, NCOA2, NDN, NFAM1, NFIA, NFIB, NHSL3, NKAIN3, NPFFR1, NR2F2, NREP, NRXN1, NTF3, ODC1, PARD3B, PARP12, PAX6, PBX1, PDE6A, PDGFA, PEBP1, PIAS1, PICK1, PLEKHA7, PLEKHG1, PLEKHG4B, PLK5, PPP4R2, PRDM15, PRICKLE2, PRKD1, PROC, PRR5L, PRUNE2, PTEN, PTGER4, PTPRU, PYROXD2, RASD2, RASEF, RBFOX1, RFX2, RGS12, RNF43, RYBP, SAMD13, SDC3, SDR16C5, SEMA3C, SERINC5, SERPINB9, SETBP1, SETMAR, SEZ6L, SFMBT2, SIPA1L2, SLC29A4, SLC45A4, SMARCA2, SMOC2, SOBP, SORBS1, SPATA13, SPMIP3, SPON1, SRD5A3, SSH1, STON1-GTF2A1L, SYNDIG1, SYNJ2, TC2N, TCP11L2, TFAP2C, TGM7, TLE3, TM4SF4, TMEM114, TMEM161B, TMEM163, TMEM63C, TMPRSS7, TRIB1, TRIM2, TRIM71, TRPM1, TSPYL5, TTC23L, TTC39B, TTR, UBL3, USP6NL, UTRN, UXS1, VSTM2L, WDR41, WT1, YBX3, ZNF385B, ZNF443, ZNF444, ZNF644, ZNF703, ZNF704, ZNF787

Column: 41467_2022_30710_MOESM6_ESM.xlsx-Control_ASO_super_enhancers-ENSEMBL
Caption: that AR establishes a pro-tumorigenic transcriptome by reprogramming the active enhancer landscape (assessed by H**3**)  Supplementary Data 3
Genes (139): ACTA1, ACTBL2, AGBL4, AKT3, ALPI, AMOTL2, ANXA13, ARF1, ARRB1, ARSI, ASCL5, ATAD2, ATF3, ATP2B4, AZIN1, BLOC1S4, BMF, CACNA1D, CAPN8, CAPN9, CCDC185, CDH4, CDX1, CHRNA4, CHRND, COL18A1, COL23A1, CPA1, CRTC1, CYP11A1, DDX18, DLX4, DPF3, DPP6, ELK4, ENTPD6, EPHB2, EPHB3, EPN3, FAM178B, FHAD1, FOXP4, FRMD1, GAL, GATA5, GLI4, GMPPA, GRHL2, HEXIM1, HLA-DRB5, HLX, HS6ST1, HSF2BP, IBA57, IER5, IGSF9, IKBKE, IL6R, IRX4, KCNQ4, KIF26A, KIRREL1, KLF10, KLHL38, KRT80, KRTCAP2, LAMA5, LGALS3, LMNA, LOC124900467, LRRC55, MAB21L4, MAFK, MCC, MDGA1, MEF2A, MEF2D, MYMK, MYO7A, NBPF20, NFAM1, NMNAT2, NSMF, NUAK2, ODF1, OPTC, OR2T11, PAG1, PEMT, PIM3, PLB1, PLEKHO1, PLXNA4, PODXL, PPP2R5A, PTPRN2, PTPRU, RAPGEF3, RBFOX3, RIPOR3, RNF223, RYBP, SACK1C, SCUBE3, SDCCAG8, SEC16B, SEMA6C, SH3TC1, SHISA4, SIK1, SIPA1L2, SLC30A10, SMAD6, SMOC1, SOX18, SPMIP3, SPNS2, TARBP1, TC2N, TLE3, TLR5, TMEM132E, TMEM174, TMEM239, TMEM63C, TNFRSF6B, TP53BP2, TPCN2, TRIB1, UNC5A, UQCC4, USP29, VAC14, WASF2, WNT4, WNT9A, ZBP1, ZMIZ1, ZNF496

Column: 41467_2022_30710_MOESM6_ESM.xlsx-Control_ASO_super_enhancers-SYMBOL
Caption: that AR establishes a pro-tumorigenic transcriptome by reprogramming the active enhancer landscape (assessed by H**3**)  Supplementary Data 3
Genes (138): ACTA1, ACTBL2, AGBL4, AKT3, ALPI, AMOTL2, ANXA13, ARF1, ARRB1, ARSI, ASCL5, ATAD2, ATF3, ATP2B4, AZIN1, BLOC1S4, BMF, CACNA1D, CAPN8, CAPN9, CCDC185, CDH4, CDX1, CHRNA4, CHRND, COL18A1, COL23A1, CPA1, CRTC1, CYP11A1, DDX18, DLX4, DPF3, DPP6, ELK4, ENTPD6, EPHB2, EPHB3, EPN3, FAM178B, FHAD1, FOXP4, FRMD1, GAL, GATA5, GLI4, GMPPA, GRHL2, HEXIM1, HLA-DRB5, HLX, HS6ST1, HSF2BP, IBA57, IER5, IGSF9, IKBKE, IL6R, IRX4, KCNQ4, KIF26A, KIRREL1, KLF10, KLHL38, KRT80, KRTCAP2, LAMA5, LGALS3, LMNA, LRRC55, MAB21L4, MAFK, MCC, MDGA1, MEF2A, MEF2D, MYMK, MYO7A, NBPF20, NFAM1, NMNAT2, NSMF, NUAK2, ODF1, OPTC, OR2T11, PAG1, PEMT, PIM3, PLB1, PLEKHO1, PLXNA4, PODXL, PPP2R5A, PTPRN2, PTPRU, RAPGEF3, RBFOX3, RIPOR3, RNF223, RYBP, SACK1C, SCUBE3, SDCCAG8, SEC16B, SEMA6C, SH3TC1, SHISA4, SIK1, SIPA1L2, SLC30A10, SMAD6, SMOC1, SOX18, SPMIP3, SPNS2, TARBP1, TC2N, TLE3, TLR5, TMEM132E, TMEM174, TMEM239, TMEM63C, TNFRSF6B, TP53BP2, TPCN2, TRIB1, UNC5A, UQCC4, USP29, VAC14, WASF2, WNT4, WNT9A, ZBP1, ZMIZ1, ZNF496

Column: 41467_2022_30710_MOESM6_ESM.xlsx-Control_ASO_super_enhancers-Census
Caption: that AR establishes a pro-tumorigenic transcriptome by reprogramming the active enhancer landscape (assessed by H**3**)  Supplementary Data 3
Genes (5): AKT3, CACNA1D, CRTC1, ELK4, LMNA

Column: 41467_2022_30710_MOESM6_ESM.xlsx-AR_ASO_super_enhancers-ENSEMBL
Caption: that AR establishes a pro-tumorigenic transcriptome by reprogramming the active enhancer landscape (assessed by H**3**)  Supplementary Data 3
Genes (164): ACTA1, AGBL4, AGXT, AKT3, ALPI, ARF1, ARRB1, ARSI, ASCL5, ATAD2, ATF3, ATP2B4, AZIN1, B3GNT6, B3GNT7, BDKRB2, BLOC1S4, BMP7, C1QTNF6, CACNA1D, CAPN2, CAPN8, CAPN9, CCDC185, CCDC57, CDH4, CDX1, CHRNA4, COG2, COL18A1, COL20A1, COL23A1, CPA1, CPLX2, CRTC1, CTCFL, CUX1, CYP11A1, DDX18, DENND2B, DIO3, DIS3L2, DLX4, DPP6, ECHDC3, EIPR1, ENPP2, ENTPD6, EPHB2, EPHB3, FBXO32, FHAD1, FOXP4, GAL, GALNT10, GATA5, GLI4, GMPPA, GNG12, GPR132, GRHL2, HAAO, HEXIM1, HLA-DRB5, HMX1, HS6ST1, HSF2BP, IBA57, ICE1, IER5, IGSF9, IL6R, INSIG1, INTS1, IRF2BP2, IRF8, IRX4, ITPKB, IYD, KCNN4, KCNQ2, KIF26A, KLHL25, KLHL38, KRT80, LAMA5, LGALS3, LOC124900467, LRRC55, MDGA1, MEF2A, MICALL2, MSL1, MTSS2, NAV1, NBPF20, NES, NFAM1, NMNAT2, NOXA1, NREP, NUAK2, ODF1, OPTC, PAQR4, PEMT, PHLDA3, PIM3, PITRM1, PLB1, PLEKHA6, PLXNA4, PMEPA1, PODXL, PPP2R5A, PROZ, PRSS56, PTPRU, PWWP2B, RBFOX3, RIPOR3, RNF223, RUNX1, SACK1C, SCGB3A1, SDCCAG8, SEMA6C, SERINC5, SERPINF1, SF3B4, SH3TC1, SIK1, SKAP1, SLC17A9, SLC2A6, SLC30A10, SLC6A19, SMAD6, SMOC1, SNAPIN, SOX18, SPMIP3, ST3GAL3, TLE3, TLR5, TMEM132E, TMEM239, TNS3, TPCN2, TRIB1, TSNARE1, UBE2V2, UNC5A, UQCC4, VAC14, WNT4, WNT9A, ZBP1, ZFP36L1, ZMIZ1, ZNF496, ZNF532, ZNF704, ZNF747

Column: 41467_2022_30710_MOESM6_ESM.xlsx-AR_ASO_super_enhancers-SYMBOL
Caption: that AR establishes a pro-tumorigenic transcriptome by reprogramming the active enhancer landscape (assessed by H**3**)  Supplementary Data 3
Genes (164): ACTA1, AGBL4, AGXT, AHRR, AKT3, ALPI, ARF1, ARRB1, ARSI, ASCL5, ATAD2, ATF3, ATP2B4, AZIN1, B3GNT6, B3GNT7, BDKRB2, BLOC1S4, BMP7, C1QTNF6, CACNA1D, CAPN2, CAPN8, CAPN9, CCDC185, CCDC57, CDH4, CDX1, CHRNA4, COG2, COL18A1, COL20A1, COL23A1, CPA1, CPLX2, CRTC1, CTCFL, CUX1, CYP11A1, DDX18, DENND2B, DIO3, DIS3L2, DLX4, DPP6, ECHDC3, EIPR1, ENPP2, ENTPD6, EPHB2, EPHB3, FBXO32, FHAD1, FOXP4, GAL, GALNT10, GATA5, GLI4, GMPPA, GNG12, GPR132, GRHL2, HAAO, HEXIM1, HLA-DRB5, HMX1, HS6ST1, HSF2BP, IBA57, ICE1, IER5, IGSF9, IL6R, INSIG1, INTS1, IRF2BP2, IRF8, IRX4, ITPKB, IYD, KCNN4, KCNQ2, KIF26A, KLHL25, KLHL38, KRT80, LAMA5, LGALS3, LRRC55, MDGA1, MEF2A, MICALL2, MSL1, MTSS2, NAV1, NBPF20, NES, NFAM1, NMNAT2, NOXA1, NREP, NUAK2, ODF1, OPTC, PAQR4, PEMT, PHLDA3, PIM3, PITRM1, PLB1, PLEKHA6, PLXNA4, PMEPA1, PODXL, PPP2R5A, PROZ, PRSS56, PTPRU, PWWP2B, RBFOX3, RIPOR3, RNF223, RUNX1, SACK1C, SCGB3A1, SDCCAG8, SEMA6C, SERINC5, SERPINF1, SF3B4, SH3TC1, SIK1, SKAP1, SLC17A9, SLC2A6, SLC30A10, SLC6A19, SMAD6, SMOC1, SNAPIN, SOX18, SPMIP3, ST3GAL3, TLE3, TLR5, TMEM132E, TMEM239, TNS3, TPCN2, TRIB1, TSNARE1, UBE2V2, UNC5A, UQCC4, VAC14, WNT4, WNT9A, ZBP1, ZFP36L1, ZMIZ1, ZNF496, ZNF532, ZNF704, ZNF747

Column: 41467_2022_30710_MOESM6_ESM.xlsx-AR_ASO_super_enhancers-Census
Caption: that AR establishes a pro-tumorigenic transcriptome by reprogramming the active enhancer landscape (assessed by H**3**)  Supplementary Data 3
Genes (5): AKT3, CACNA1D, CRTC1, CUX1, RUNX1

Column: 41467_2022_30710_MOESM6_ESM.xlsx-DHT_Control_ASO_super_enhancers-ENSEMBL
Caption: that AR establishes a pro-tumorigenic transcriptome by reprogramming the active enhancer landscape (assessed by H**3**)  Supplementary Data 3
Genes (149): ACTA1, ACTBL2, AGBL1, AGBL4, AKT3, ALPI, ALPK2, ALX4, ANK1, APLNR, ARF1, ARHGEF28, ARSI, ASCL5, ATAD2, ATP2B4, AZIN1, BCL9, BDKRB2, BLOC1S4, BMF, CACNA1D, CAPN2, CAPN9, CCDC57, CDH4, CDX1, CERS2, COG2, COL23A1, CPA1, CPLX2, CPQ, CRTC1, CSRP1, CYP11A1, DDX18, DENND2B, DLX4, DPF3, EIPR1, ELK4, ENTPD6, EPHB2, EPHB3, EPHX1, FHAD1, FOXP4, GAL, GALNT10, GALNT2, GATA5, GLI4, GMPPA, GNG12, GRHL2, HEXIM1, HLA-DRB5, HS6ST1, HSF2BP, IBA57, ID2, IGSF9, IKBKE, IL6R, IRF8, IRX4, ISG20, ITIH5, ITPKB, IYD, KCNQ4, KIF26A, KLHL38, KRT15, KRT80, KRTCAP2, LAMA5, LCTL, LMNA, LOC124900467, LRRC55, MAB21L4, MAPKAPK2, MCC, MDGA1, MEF2A, MEF2D, MYMK, NBPF20, NFAM1, NRP2, NSMCE2, NSMF, ODF1, OPTC, PAG1, PEMT, PHLDA3, PIM3, PLB1, PLEKHA6, PLEKHO1, PLXNA4, PODXL, PPP2R5A, PRR5L, PRSS56, PTPRN2, RBFOX3, RNF223, SCGB3A1, SCUBE3, SDCCAG8, SEC16B, SEMA6C, SH2D6, SH3TC1, SHISA4, SIK1, SIPA1L2, SLC30A10, SLIT3, SMAD6, SMOC1, SOX18, SPMIP3, SPRR2A, ST3GAL3, TARBP1, TC2N, TLE3, TLR5, TMCC2, TMEM132E, TMEM174, TMEM239, TNS3, TPCN2, TRIB1, TSPYL5, UNC5A, UQCC4, VAC14, WNT4, ZBP1, ZFPM2, ZNF496, ZNF532

Column: 41467_2022_30710_MOESM6_ESM.xlsx-DHT_Control_ASO_super_enhancers-SYMBOL
Caption: that AR establishes a pro-tumorigenic transcriptome by reprogramming the active enhancer landscape (assessed by H**3**)  Supplementary Data 3
Genes (149): ACTA1, ACTBL2, AGBL1, AGBL4, AHRR, AKT3, ALPI, ALPK2, ALX4, ANK1, APLNR, ARF1, ARHGEF28, ARSI, ASCL5, ATAD2, ATP2B4, AZIN1, BCL9, BDKRB2, BLOC1S4, BMF, CACNA1D, CAPN2, CAPN9, CCDC57, CDH4, CDX1, CERS2, COG2, COL23A1, CPA1, CPLX2, CPQ, CRTC1, CSRP1, CYP11A1, DDX18, DENND2B, DLX4, DPF3, EIPR1, ELK4, ENTPD6, EPHB2, EPHB3, EPHX1, FHAD1, FOXP4, GAL, GALNT10, GALNT2, GATA5, GLI4, GMPPA, GNG12, GRHL2, HEXIM1, HLA-DRB5, HS6ST1, HSF2BP, IBA57, ID2, IGSF9, IKBKE, IL6R, IRF8, IRX4, ISG20, ITIH5, ITPKB, IYD, KCNQ4, KIF26A, KLHL38, KRT15, KRT80, KRTCAP2, LAMA5, LCTL, LMNA, LRRC55, MAB21L4, MAPKAPK2, MCC, MDGA1, MEF2A, MEF2D, MYMK, NBPF20, NFAM1, NRP2, NSMCE2, NSMF, ODF1, OPTC, PAG1, PEMT, PHLDA3, PIM3, PLB1, PLEKHA6, PLEKHO1, PLXNA4, PODXL, PPP2R5A, PRR5L, PRSS56, PTPRN2, RBFOX3, RNF223, SCGB3A1, SCUBE3, SDCCAG8, SEC16B, SEMA6C, SH2D6, SH3TC1, SHISA4, SIK1, SIPA1L2, SLC30A10, SLIT3, SMAD6, SMOC1, SOX18, SPMIP3, SPRR2A, ST3GAL3, TARBP1, TC2N, TLE3, TLR5, TMCC2, TMEM132E, TMEM174, TMEM239, TNS3, TPCN2, TRIB1, TSPYL5, UNC5A, UQCC4, VAC14, WNT4, ZBP1, ZFPM2, ZNF496, ZNF532

Column: 41467_2022_30710_MOESM6_ESM.xlsx-DHT_AR_ASO_super_enhancers-ENSEMBL
Caption: that AR establishes a pro-tumorigenic transcriptome by reprogramming the active enhancer landscape (assessed by H**3**)  Supplementary Data 3
Genes (130): ACTA1, ACTBL2, ADAM12, AGBL4, AGXT, AKAP11, AKIRIN2, AKT3, ALPI, ANGPT1, ANK1, ARF1, ARFRP1, ARSI, ATP11A, ATP2B4, B3GNT7, BLOC1S4, BMF, BMP7, CAPN8, CAPN9, CCDC185, CCDC57, CDH4, CHRND, CIMIP1, COL18A1, COL23A1, CPLX2, CRTC1, CYP11A1, DDX18, DLX4, ECHDC3, EIPR1, ELK4, ENPP2, FAM91A1, FBXO32, FHAD1, FOXP4, GAL, GALNT2, GATA5, GLI4, GMPPA, GRHL2, HAAO, HEXIM1, HMX1, HS6ST1, IBA57, ICE1, ID2, IER5, IGSF9, IKBKE, IL6R, INSIG1, IRX4, ITPKB, IYD, KCNN4, KIF26A, KLF10, KLF6, KLHL38, KRT80, LAMA5, LMNA, LOC124900467, LRP12, LRRC55, LYPLAL1, MDGA1, MEF2A, MYMK, NBPF20, NES, NFAM1, NMNAT2, NSMF, NUAK2, ODF1, OR2T11, PEMT, PHLDA3, PIM3, PLEKHA6, PLXNA4, PODXL, PPP2R5A, RBFOX3, RIPOR3, RNF223, RYBP, SACK1C, SCUBE3, SDCCAG8, SEC16B, SEMA6C, SERPINF1, SH3TC1, SHISA4, SIK1, SKAP1, SLC30A10, SMAD6, SOX18, SPMIP3, SPRR2A, TC2N, TLE3, TLR5, TMEM132E, TMEM239, TMEM63C, TMEM74, TNS3, TPCN2, TRIB1, UNC5A, UQCC4, WNT4, ZBP1, ZNF496, ZNF532, ZNF704, ZP4

Column: 41467_2022_30710_MOESM6_ESM.xlsx-DHT_AR_ASO_super_enhancers-SYMBOL
Caption: that AR establishes a pro-tumorigenic transcriptome by reprogramming the active enhancer landscape (assessed by H**3**)  Supplementary Data 3
Genes (129): ACTA1, ACTBL2, ADAM12, AGBL4, AGXT, AKAP11, AKIRIN2, AKT3, ALPI, ANGPT1, ANK1, ARF1, ARFRP1, ARSI, ATP11A, ATP2B4, B3GNT7, BLOC1S4, BMF, BMP7, CAPN8, CAPN9, CCDC185, CCDC57, CDH4, CHRND, CIMIP1, COL18A1, COL23A1, CPLX2, CRTC1, CYP11A1, DDX18, DLX4, ECHDC3, EIPR1, ELK4, ENPP2, FAM91A1, FBXO32, FHAD1, FOXP4, GAL, GALNT2, GATA5, GLI4, GMPPA, GRHL2, HAAO, HEXIM1, HMX1, HS6ST1, IBA57, ICE1, ID2, IER5, IGSF9, IKBKE, IL6R, INSIG1, IRX4, ITPKB, IYD, KCNN4, KIF26A, KLF10, KLF6, KLHL38, KRT80, LAMA5, LMNA, LRP12, LRRC55, LYPLAL1, MDGA1, MEF2A, MYMK, NBPF20, NES, NFAM1, NMNAT2, NSMF, NUAK2, ODF1, OR2T11, PEMT, PHLDA3, PIM3, PLEKHA6, PLXNA4, PODXL, PPP2R5A, RBFOX3, RIPOR3, RNF223, RYBP, SACK1C, SCUBE3, SDCCAG8, SEC16B, SEMA6C, SERPINF1, SH3TC1, SHISA4, SIK1, SKAP1, SLC30A10, SMAD6, SOX18, SPMIP3, SPRR2A, TC2N, TLE3, TLR5, TMEM132E, TMEM239, TMEM63C, TMEM74, TNS3, TPCN2, TRIB1, UNC5A, UQCC4, WNT4, ZBP1, ZNF496, ZNF532, ZNF704, ZP4

Column: 41467_2022_30710_MOESM4_ESM.xlsx-AR_specific_regulated_genes-ENSEMBL
Caption: chromatin as assessed by the average intensity plot on all significant peaks (p < **1**)  Supplementary Data 1
Genes (652): AASDH, ABCA1, ABLIM2, ACOX3, ACTBL2, ADAMTS19, ADARB1, ADCY8, ADO, ADRA2A, ADRA2C, AIF1L, AKAP11, AKAP8L, ALCAM, ALPP, ALS2, ANK1, ANK3, ANKDD1A, ANKRD13B, ANKRD31, ANKRD33B, ANKS1B, APOD, APP, AREG, ARHGAP10, ARHGAP6, ARHGEF26, ARHGEF3, ARID5B, ARL4A, ARPP21, ARTN, ATCAY, ATOH1, ATOSA, ATP11A, ATP2B2, ATP9A, ATP9B, ATPAF1, AXIN2, B4GALT6, BAAT, BCL2L1, BCL9, BEND5, BHMT, BIN1, BMPR1B, BRINP1, BTC, BTN2A2, C16orf82, C1orf21, C6orf132, C9orf72, CABS1, CACNA1C, CACNA1H, CACNA2D1, CACNA2D2, CACNB2, CADM1, CADM2, CALB1, CAMK1G, CAMK2B, CAMK4, CAPN13, CAPN2, CASZ1, CATSPER4, CCDC40, CCDC68, CCDC93, CCND1, CCSER1, CD9, CDH4, CDK14, CDS2, CELF2, CELF4, CELSR1, CERS4, CFAP91, CGN, CHD3, CHRM3, CHRNA4, CHST9, CIPC, CLDN18, CLIP3, CLMN, CLUL1, CLYBL, CNGB3, CNNM1, CNNM2, CNPY1, CNTN3, CNTNAP5, COG2, COL18A1, COL23A1, COL25A1, CPXM1, CRB2, CSMD1, CSMD3, CSNK2A3, CTCFL, CTNNB1, CUX1, CXCL12, CXXC4, DACT2, DAG1, DCLK2, DDR1, DDX18, DENND2B, DENND4C, DIAPH3, DIP2C, DIRAS3, DMBX1, DMRT1, DMXL1, DNAH5, DNMT3A, DOCK9, DPF1, DPF3, DPH6, DPP10, DPP6, DROSHA, DSC3, DUSP4, DUSP5, DYDC2, ECHDC3, EDAR, EDARADD, EFHD1, EGLN3, EGR2, EHHADH, EHMT1, ELAVL2, ELAVL4, ELOVL7, ENTREP2, EPB41L5, EPCIP, EPHA4, EPHA7, EPHB3, ERBB2, ERC2, ESRRG, ESYT2, EVA1C, EXOC8, F2R, F3, F7, FAM174B, FAM229A, FAM89A, FBLN5, FBXL17, FBXL5, FBXO32, FBXO36, FEM1B, FEM1C, FGD4, FGF1, FHIT, FIGN, FKBP5, FMN2, FMNL2, FOXF1, FOXG1, FOXL1, FOXN1, FOXO3, FOXP1, FOXQ1, FREM2, FRY, FSHR, FZD7, GABRG3, GAL, GALNT14, GALNT18, GAS6, GATA6, GGT6, GJA3, GJB6, GLI2, GLT6D1, GLUL, GM2A, GPRIN3, GRB7, GREB1L, GRHL1, GRHL2, GRID2, GRM2, GRM7, GSE1, GSTO2, GTF2I, GTF2IRD1, H3-3A, HACE1, HDC, HEPACAM2, HGSNAT, HIF3A, HIP1, HIPK2, HLF, HLX, HMCES, HOMER1, HOPX, HOXB4, HPS3, HPX, HS3ST5, HS6ST1, ICA1L, ICOSLG, IER5, IFT88, IGF1, IL17RA, IL22RA1, IL6R, IMPG2, INSIG1, INTS3, INTS6, IPCEF1, IQCJ-SCHIP1, IQGAP2, IQUB, IRAK1BP1, IRF6, IRS2, IRX4, ISL1, ISM1, ISX, ITGA1, ITIH5, IYD, JMY, KALRN, KCNA4, KCNB1, KCNH7, KCNK1, KCNK9, KCNMB2, KCNQ4, KCNT1, KCTD12, KCTD16, KCTD3, KDM4B, KDR, KIAA0408, KIAA0825, KIAA1217, KIF26B, KLF12, KLF15, KLF7, KLF8, KLHL24, KLHL25, KLHL38, KLK5, KNG1, KRT10, KRT71, KRT80, KRTAP5-3, LAMP5, LBH, LGALS3, LGALS8, LHCGR, LHX4, LIMD1, LIN28B, LINGO2, LMO7, LMOD2, LNX2, LONRF2, LPAR3, LPP, LRRC27, LRRC3, LRRC55, LRRTM3, LSAMP, LY6H, MACIR, MAGI1, MAGI3, MAL2, MAML3, MAP10, MAP3K9, MAPK3, MARCHF1, MARCHF6, MARK1, MBOAT1, MC5R, MEIS1, MEIS3, MERTK, MEX3C, MINK1, MLLT6, MLXIP, MN1, MOB2, MOGAT2, MOV10L1, MPDZ, MSI2, MSRB3, MTUS2, MUC20, MVB12B, MYH10, MYLIP, MYLK, MYLK3, MYO16, NCOA2, NDN, NECAB1, NEDD4L, NEK10, NEK5, NETO1, NFAM1, NFIB, NHLRC2, NKAIN3, NLGN1, NLRC3, NOS1, NPAS3, NPR1, NPTN, NPY2R, NR2F1, NR2F2, NRARP, NREP, NRG3, NRXN1, NRXN3, NSMF, NTF3, NTN4, NTPCR, NTRK3, NUDT12, NUDT14, NUDT5, NUDT9, NUFIP1, NXN, NYNRIN, ODC1, ODF1, OLIG2, ONECUT3, OPRK1, OPRL1, OR13G1, OTOGL, PABIR1, PAK3, PANK1, PARD3B, PARD6B, PARP1, PARP12, PARVB, PASK, PAX6, PBX1, PCBD1, PCDH7, PCDHA4, PCDHB2, PCID2, PCLO, PCSK6, PCYT1A, PDE10A, PDE3A, PDE6A, PDE9A, PDGFA, PDSS2, PECR, PERP, PEX5L, PGAP1, PGBD5, PHF8, PHLDB3, PIAS1, PICK1, PITX1, PJA2, PLA2G4E, PLAGL2, PLB1, PLCB1, PLEKHA6, PLEKHB1, PLEKHG1, PLEKHG4B, PLXNA2, PLXNA4, PNMA1, POLN, POMT2, POTEA, PPP1R12A, PPP1R12B, PPP1R14C, PPP1R9A, PPP2R2A, PPP3CA, PPP4R2, PRAME, PRICKLE2, PRKAR2B, PROSER2, PRR22, PRSS22, PRUNE2, PTCHD4, PTEN, PTGER4, PTH2R, PTPN13, PTPRK, PTPRR, PTPRT, PTPRU, PYGB, RAB3B, RALGPS2, RALYL, RASD2, RASEF, RASGEF1C, RASGRF2, RASL11A, RASSF9, RBFOX1, RBFOX3, RBP1, RCBTB1, RFC5, RFX6, RGMB, RGS12, RGS5, RGS7BP, RHOU, RNF114, RNF223, RNF38, RPRD1B, RS1, RSPO3, RTN4IP1, RYBP, RYR2, SALL3, SCD, SCG5, SDCBP2, SDK1, SECISBP2L, SEMA3C, SEMA6C, SEMA6D, SERPINB2, SERPINB9, SERTM1, SESN1, SETBP1, SETDB2, SEZ6L, SFMBT2, SGPL1, SH3BP4, SH3RF1, SHANK2, SHROOM3, SIK1, SIPA1L1, SIPA1L2, SLC10A1, SLC1A2, SLC22A23, SLC22A3, SLC35F3, SLC39A10, SLC6A19, SLC7A3, SLC9C2, SMAD2, SMARCA2, SMOC1, SMOC2, SNTB1, SORCS2, SOX11, SOX2, SOX5, SPATA13, SPATC1L, SPHKAP, SPMIP3, SPON1, SPRY2, SPRY4, SPSB1, SRGAP1, SSBP2, ST6GALNAC5, ST8SIA6, STK24, STOML3, STXBP5L, SUFU, SV2C, SYCP1, SYN3, SYNDIG1, SYNPO, SYNPO2, SYT10, SYT2, SYTL4, TAC1, TANC1, TBX3, TC2N, TCP11L2, TFAP2C, TFDP2, THPO, THSD4, TIPARP, TLE3, TLE4, TMEM114, TMEM120B, TNNI3K, TOP2B, TP53BP2, TPD52, TPO, TRANK1, TRIB1, TRIM2, TRIM49B, TRIM58, TRPM1, TRPM3, TSGA10, TSHZ2, TSHZ3, TSPYL2, TSPYL4, TSPYL5, TTC39B, TUSC1, TYRO3, UBE2E2, UBE2H, UCP1, UGT8, ULK2, UNC13C, UNCX, UTRN, UXS1, VSTM2L, WBP1L, WDFY2, WDR72, WNT4, WSCD2, WT1, XXYLT1, YWHAQ, ZBTB10, ZBTB16, ZBTB18, ZBTB20, ZBTB38, ZFP14, ZFYVE16, ZHX2, ZIC5, ZMYM3, ZMYND11, ZNF124, ZNF189, ZNF250, ZNF311, ZNF33B, ZNF385B, ZNF483, ZNF518B, ZNF532, ZNF541, ZNF644, ZNF704, ZNF860, ZSCAN23, ZSCAN5A

Column: 41467_2022_30710_MOESM4_ESM.xlsx-AR_specific_regulated_genes-SYMBOL; 41467_2022_30710_MOESM4_ESM.xlsx-AR_specific_regulated_genes-SYMBOL_1
Caption: chromatin as assessed by the average intensity plot on all significant peaks (p < **1**)  Supplementary Data 1
Genes (651): AASDH, ABCA1, ABLIM2, ACOX3, ACTBL2, ADAMTS19, ADARB1, ADCY8, ADO, ADRA2A, ADRA2C, AHRR, AIF1L, AKAP11, AKAP8L, ALCAM, ALPP, ALS2, ANK1, ANK3, ANKDD1A, ANKRD13B, ANKRD31, ANKRD33B, ANKS1B, APOD, APP, AREG, ARHGAP10, ARHGAP6, ARHGEF26, ARHGEF3, ARID5B, ARL4A, ARPP21, ARTN, ATCAY, ATOH1, ATOSA, ATP11A, ATP2B2, ATP9A, ATP9B, ATPAF1, AXIN2, B4GALT6, BAAT, BCL2L1, BCL9, BEND5, BHMT, BIN1, BMPR1B, BRINP1, BTC, BTN2A2, C16orf82, C1orf21, C6orf132, C9orf72, CABS1, CACNA1C, CACNA1H, CACNA2D1, CACNA2D2, CACNB2, CADM1, CADM2, CALB1, CAMK1G, CAMK2B, CAMK4, CAPN13, CAPN2, CASZ1, CATSPER4, CCDC40, CCDC68, CCDC93, CCND1, CCSER1, CD9, CDH4, CDK14, CDS2, CELF2, CELF4, CELSR1, CERS4, CFAP91, CGN, CHD3, CHRM3, CHRNA4, CHST9, CIPC, CLDN18, CLIP3, CLMN, CLUL1, CLYBL, CNGB3, CNNM1, CNNM2, CNPY1, CNTN3, CNTNAP5, COG2, COL18A1, COL23A1, COL25A1, CPXM1, CRB2, CSMD1, CSMD3, CSNK2A3, CTCFL, CTNNB1, CUX1, CXCL12, CXXC4, DACT2, DAG1, DCLK2, DDR1, DDX18, DENND2B, DENND4C, DIAPH3, DIP2C, DIRAS3, DMBX1, DMRT1, DMXL1, DNAH5, DNMT3A, DOCK9, DPF1, DPF3, DPH6, DPP10, DPP6, DROSHA, DSC3, DUSP4, DUSP5, DYDC2, ECHDC3, EDAR, EDARADD, EFHD1, EGLN3, EGR2, EHHADH, EHMT1, ELAVL2, ELAVL4, ELOVL7, ENTREP2, EPB41L5, EPCIP, EPHA4, EPHA7, EPHB3, ERBB2, ERC2, ESRRG, ESYT2, EVA1C, EXOC8, F2R, F3, F7, FAM174B, FAM229A, FAM89A, FBLN5, FBXL17, FBXL5, FBXO32, FBXO36, FEM1B, FEM1C, FGD4, FGF1, FHIT, FIGN, FKBP5, FMN2, FMNL2, FOXF1, FOXG1, FOXL1, FOXN1, FOXO3, FOXP1, FOXQ1, FREM2, FRY, FSHR, FZD7, GABRG3, GAL, GALNT14, GALNT18, GAS6, GATA6, GGT6, GJA3, GJB6, GLI2, GLT6D1, GLUL, GM2A, GPRIN3, GRB7, GREB1L, GRHL1, GRHL2, GRID2, GRM2, GRM7, GSE1, GSTO2, GTF2I, GTF2IRD1, H3-3A, HACE1, HDC, HEPACAM2, HGSNAT, HIF3A, HIP1, HIPK2, HLF, HLX, HMCES, HOMER1, HOPX, HOXB4, HPS3, HPX, HS3ST5, HS6ST1, ICA1L, ICOSLG, IER5, IFT88, IGF1, IL17RA, IL22RA1, IL6R, IMPG2, INSIG1, INTS3, INTS6, IPCEF1, IQCJ-SCHIP1, IQGAP2, IQUB, IRAK1BP1, IRF6, IRS2, IRX4, ISL1, ISM1, ISX, ITGA1, ITIH5, IYD, JMY, KALRN, KCNA4, KCNB1, KCNH7, KCNK1, KCNK9, KCNMB2, KCNQ4, KCNT1, KCTD12, KCTD16, KCTD3, KDM4B, KDR, KIAA0408, KIAA0825, KIAA1217, KIF26B, KLF12, KLF15, KLF7, KLF8, KLHL24, KLHL25, KLHL38, KLK5, KNG1, KRT10, KRT71, KRT80, KRTAP5-3, LAMP5, LBH, LGALS3, LGALS8, LHCGR, LHX4, LIMD1, LIN28B, LINGO2, LMO7, LMOD2, LNX2, LONRF2, LPAR3, LPP, LRRC27, LRRC3, LRRC55, LRRTM3, LSAMP, LY6H, MACIR, MAGI1, MAGI3, MAL2, MAML3, MAP10, MAP3K9, MAPK3, MARK1, MBOAT1, MC5R, MEIS1, MEIS3, MERTK, MEX3C, MINK1, MLLT6, MLXIP, MN1, MOB2, MOGAT2, MOV10L1, MPDZ, MSI2, MSRB3, MTUS2, MUC20, MVB12B, MYH10, MYLIP, MYLK, MYLK3, MYO16, NCOA2, NDN, NECAB1, NEDD4L, NEK10, NEK5, NETO1, NFAM1, NFIB, NHLRC2, NKAIN3, NLGN1, NLRC3, NOS1, NPAS3, NPR1, NPTN, NPY2R, NR2F1, NR2F2, NRARP, NREP, NRG3, NRXN1, NRXN3, NSMF, NTF3, NTN4, NTPCR, NTRK3, NUDT12, NUDT14, NUDT5, NUDT9, NUFIP1, NXN, NYNRIN, ODC1, ODF1, OLIG2, ONECUT3, OPRK1, OPRL1, OR13G1, OTOGL, PABIR1, PAK3, PANK1, PARD3B, PARD6B, PARP1, PARP12, PARVB, PASK, PAX6, PBX1, PCBD1, PCDH7, PCDHA4, PCDHB2, PCID2, PCLO, PCSK6, PCYT1A, PDE10A, PDE3A, PDE6A, PDE9A, PDGFA, PDSS2, PECR, PERP, PEX5L, PGAP1, PGBD5, PHF8, PHLDB3, PIAS1, PICK1, PITX1, PJA2, PLA2G4E, PLAGL2, PLB1, PLCB1, PLEKHA6, PLEKHB1, PLEKHG1, PLEKHG4B, PLXNA2, PLXNA4, PNMA1, POLN, POMT2, POTEA, PPP1R12A, PPP1R12B, PPP1R14C, PPP1R9A, PPP2R2A, PPP3CA, PPP4R2, PRAME, PRICKLE2, PRKAR2B, PROSER2, PRR22, PRSS22, PRUNE2, PTCHD4, PTEN, PTGER4, PTH2R, PTPN13, PTPRK, PTPRR, PTPRT, PTPRU, PYGB, RAB3B, RALGPS2, RALYL, RASD2, RASEF, RASGEF1C, RASGRF2, RASL11A, RASSF9, RBFOX1, RBFOX3, RBP1, RCBTB1, RFC5, RFX6, RGMB, RGS12, RGS5, RGS7BP, RHOU, RNF114, RNF223, RNF38, RPRD1B, RS1, RSPO3, RTN4IP1, RYBP, RYR2, SALL3, SCD, SCG5, SDCBP2, SDK1, SECISBP2L, SEMA3C, SEMA6C, SEMA6D, SERPINB2, SERPINB9, SERTM1, SESN1, SETBP1, SETDB2, SEZ6L, SFMBT2, SGPL1, SH3BP4, SH3RF1, SHANK2, SHROOM3, SIK1, SIPA1L1, SIPA1L2, SLC10A1, SLC1A2, SLC22A23, SLC22A3, SLC35F3, SLC39A10, SLC6A19, SLC7A3, SLC9C2, SMAD2, SMARCA2, SMOC1, SMOC2, SNTB1, SORCS2, SOX11, SOX2, SOX5, SPATA13, SPATC1L, SPHKAP, SPMIP3, SPON1, SPRY2, SPRY4, SPSB1, SRGAP1, SSBP2, ST6GALNAC5, ST8SIA6, STK24, STOML3, STXBP5L, SUFU, SV2C, SYCP1, SYN3, SYNDIG1, SYNPO, SYNPO2, SYT10, SYT2, SYTL4, TAC1, TANC1, TBX3, TC2N, TCP11L2, TFAP2C, TFDP2, THPO, THSD4, TIPARP, TLE3, TLE4, TMEM114, TMEM120B, TNNI3K, TOP2B, TP53BP2, TPD52, TPO, TRANK1, TRIB1, TRIM2, TRIM49B, TRIM58, TRPM1, TRPM3, TSGA10, TSHZ2, TSHZ3, TSPYL2, TSPYL4, TSPYL5, TTC39B, TUSC1, TYRO3, UBE2E2, UBE2H, UCP1, UGT8, ULK2, UNC13C, UNCX, UTRN, UXS1, VSTM2L, WBP1L, WDFY2, WDR72, WNT4, WSCD2, WT1, XXYLT1, YWHAQ, ZBTB10, ZBTB16, ZBTB18, ZBTB20, ZBTB38, ZFP14, ZFYVE16, ZHX2, ZIC5, ZMYM3, ZMYND11, ZNF124, ZNF189, ZNF250, ZNF311, ZNF33B, ZNF385B, ZNF483, ZNF518B, ZNF532, ZNF541, ZNF644, ZNF704, ZNF860, ZSCAN23, ZSCAN5A
